Paper: PMC8814347
Gene lists read by software from the paper's tables and supplementary files (Rummagene). Names were converted to human gene symbols, whatever the organism studied; row order is not kept.

Column: Table_1.xlsx-Table_S1-Unnamed_1
Caption: signatures. The marker gene sets of immune signatures or phenotypic features are shown in **Supplementary Table S1**  Click here for additional data file
Genes (10): BACH2 BANK1 BLK BTLA CD79A CD79B FCRL1 FCRL3 HVCN1 RALGPS2

Column: Table_1.xlsx-Table_S1-Unnamed_4
Caption: signatures. The marker gene sets of immune signatures or phenotypic features are shown in **Supplementary Table S1**  Click here for additional data file
Genes (118): ACAP1 ARHGAP15 ARHGAP25 ARHGAP30 ARHGAP9 CCL5 CCR2 CCR7 CD2 CD247 CD27 CD28 CD38 CD3D CD3E CD3G CD40 CD48 CD52 CD53 CD6 CD79A CD86 CD8A CFH CFHR1 CLEC2D CORO1A CSF2RB CST7 CYBB DOCK11 DOCK2 DOK2 EVI2B F5 FCRL3 FCRL5 FYB1 GIMAP4 GIMAP5 GIMAP6 GIMAP7 GLYR1 GPR171 GPR18 GPSM3 GZMK HCLS1 HCST ICOS IFFO1 IKZF1 IL10RA IL16 IL2RB IL2RG IL7R INPP5D IRF4 ITGA4 ITK ITM2C KLHL6 KLRD1 KLRK1 LAT LAX1 LCK LCP2 LILRB1 LPXN LY9 MAL MFNG MPEG1 MS4A1 MS4A6A MZB1 NCF4 NCKAP1L NLRC3 P2RY8 PAG1 PARVG PAX5 PIK3CD PLAC8 PLEK PRKCB PRKCQ PTPRC PTPRCAP PVRIG RIPOR2 SASH3 SELL SELPLG SH2D1A SIRPG SIT1 SLAMF1 SLAMF6 SPNS1 STAT4 STK10 TARP TBC1D10C TBX21 TCL1A THEMIS2 TIGIT TNFRSF4 TRAF3IP3 TRAT1 VAMP5 XCL1 XCL2

Column: Table_1.xlsx-Table_S1-Unnamed_6
Caption: signatures. The marker gene sets of immune signatures or phenotypic features are shown in **Supplementary Table S1**  Click here for additional data file
Genes (13): AHR DDX4 GPR146 IFIT1 IFIT2 IFIT3 IRF7 ISG20 MX1 MX2 RSAD2 SELP TNFSF10

Column: Table_1.xlsx-Table_S1-Unnamed_8
Caption: signatures. The marker gene sets of immune signatures or phenotypic features are shown in **Supplementary Table S1**  Click here for additional data file
Genes (6): CTLA4 FOXP3 GPR15 IL32 IL4 IL5

Column: Table_1.xlsx-Table_S1-Unnamed_11
Caption: signatures. The marker gene sets of immune signatures or phenotypic features are shown in **Supplementary Table S1**  Click here for additional data file
Genes (94): ACVR1 ACVR1B ACVR1C ACVR2A ACVR2B AMH AMHR2 BAMBI BMP2 BMP4 BMP5 BMP6 BMP7 BMP8A BMP8B BMPR1A BMPR1B BMPR2 CDKN2B CHRD CREBBP CUL1 DCN E2F4 E2F5 EP300 FBN1 FMOD FST GDF5 GDF6 GDF7 GREM1 GREM2 HAMP HJV ID1 ID2 ID3 ID4 IFNG INHBA INHBB INHBC INHBE LEFTY1 LEFTY2 LTBP1 MAPK1 MAPK3 MICOS10-NBL1 MYC NBL1 NEO1 NODAL NOG PITX2 PPP2CA PPP2CB PPP2R1A PPP2R1B RBL1 RBX1 RGMA RGMB RHOA ROCK1 RPS6KB1 RPS6KB2 SKP1 SMAD1 SMAD2 SMAD3 SMAD4 SMAD5 SMAD6 SMAD7 SMAD9 SMURF1 SMURF2 SP1 TFDP1 TGFB1 TGFB2 TGFB3 TGFBR1 TGFBR2 TGIF1 TGIF2 THBS1 THSD4 TNF ZFYVE16 ZFYVE9

Column: Table_1.xlsx-Table_S1-Unnamed_12
Caption: signatures. The marker gene sets of immune signatures or phenotypic features are shown in **Supplementary Table S1**  Click here for additional data file
Genes (7): CTLA4 CXCL13 HAVCR2 LAG3 LAYN PDCD1 TIGIT

Column: Table_1.xlsx-Table_S1-Unnamed_13
Caption: signatures. The marker gene sets of immune signatures or phenotypic features are shown in **Supplementary Table S1**  Click here for additional data file
Genes (20): CCR2 CD14 CD2 CD86 CXCR4 FCGR2A FCGR2B FCGR3A FERMT3 GPSM3 IL18BP IL4R ITGAL ITGAM PARVG PSAP PTGER2 PTGES2 S100A8 S100A9

Column: Table_1.xlsx-Table_S1-Unnamed_15; Table_1.xlsx-Table_S1-Unnamed_18
Caption: signatures. The marker gene sets of immune signatures or phenotypic features are shown in **Supplementary Table S1**  Click here for additional data file
Genes (107): ACTRT3 ADH5 ALX1 APLP1 ARMC9 ARMCX2 ASCC3 ATP11C BBS9 BCKDHB BMPR1A BOD1 C14orf119 CCL26 CDC123 CDH6 CENPH CENPI CPSF3 DACT1 DCUN1D5 DDX1 DHX15 DIAPH3 DIMT1 DLGAP5 DNMT3B DPH3 DTD1 EIF2AK4 EIF2B3 ERCC2 FANCB FGF2 FST FZD2 GBE1 GDF3 GNL2 GPR176 GPX8 HAS2 HAT1 HAUS1 HAUS6 HDAC2 HDX HESX1 HMGA2 HTR7 IARS1 ICMT IGF2BP1 INHBE IPO5 KIF20A KIF7 LIN28B MED20 MIS18A MMADHC MRPL3 MSH6 MTHFD1L MTHFD2 MTREX MYCN NMNAT2 NREP ORC1 OSTC PAICS PDHB PFAS PLAA PLRG1 RAB3B RAD1 RARS1 RARS2 RIOK2 ROR1 RPF2 RRAS2 RTRAF SAMM50 SEC11A SIRAL1 SLC24A1 SLC25A3 SNRPD3 SNX8 SOHLH2 TBC1D16 TBCE TET1 TEX10 TM2D2 TRIM24 TRNT1 TRPC4 UBE2K UGGT2 UTP6 XPOT XRCC5 XXYLT1

Column: Table_1.xlsx-Table_S1-Unnamed_16
Caption: signatures. The marker gene sets of immune signatures or phenotypic features are shown in **Supplementary Table S1**  Click here for additional data file
Genes (5): CDH2 SNAI1 TGFB1 ZEB1 ZEB2
